Paper: PMC6601584
Gene lists read by software from the paper's tables and supplementary files (Rummagene). Names were converted to human gene symbols, whatever the organism studied; row order is not kept.

Column: CAM4-8-3511-s002.xlsx-Suppl_Table_5-Table_S5_Differential_expression_analysis_of_testis-specific_expressed_genes; CAM4-8-3511-s002.xlsx-Suppl_Table_9-Table_S9_Correlation_of_TSGs_expression_and_tumor_stage; CAM4-8-3511-s002.xlsx-Suppl_Table_10-Table_S10_Survival_analysis_of_TSGs_expressed_in_TGCT_samples
Caption: follow‐up information of 134 TGCT samples were obtained from a previous TCGA study18 (Table **S1**)  Click here for additional data file
Genes (1003): AANAT, ABCC12, ABHD1, ACP4, ACR, ACRBP, ACRV1, ACSBG2, ACTL7A, ACTL7B, ACTL8, ACTL9, ACTRT1, ACTRT2, ACTRT3, ADAD1, ADAD2, ADAM18, ADAM2, ADAM20, ADAM29, ADAM30, ADAM32, ADAM7, ADCY10, ADGB, ADIG, AGBL5, AHRR, AK8, AKAP14, AKAP3, AKAP4, AKR1E2, ALLC, ANHX, ANKRD45, ANKRD55, ANKRD62, ANKRD7, AQP5, ARHGAP28, ARL13A, ARMC12, ARMC3, ARMH2, ARRDC5, ASB17, ASB9, ASF1B, ASZ1, ATP1A4, ATP8B3, ATXN3L, AUNIP, AURKA, AURKC, AXDND1, AZIN2, BANF2, BARHL2, BCL2L14, BEAN1, BEND2, BEND4, BOD1L2, BOLL, BPIFA3, BRDT, BRIP1, BRME1, BTBD18, BTG4, BUB1, BUB1B, C10orf120, C10orf53, C10orf62, C10orf67, C11orf42, C11orf65, C11orf91, C12orf42, C12orf60, C16orf78, C16orf82, C16orf86, C16orf90, C16orf95, C16orf96, C18orf63, C19orf67, C19orf84, C1orf141, C1orf146, C1orf167, C1orf185, C1orf56, C1orf94, C20orf141, C20orf173, C22orf23, C22orf42, C2orf78, C3orf22, C4orf17, C4orf51, C5orf47, C5orf52, C5orf58, C6orf52, C8orf74, C9orf153, C9orf43, C9orf57, CABLES2, CABS1, CABYR, CAGE1, CAPN11, CAPZA3, CATSPER1, CATSPER3, CATSPER4, CATSPERE, CATSPERG, CATSPERT, CBLL2, CBLN1, CBX2, CBY2, CBY3, CCDC110, CCDC116, CCDC136, CCDC15, CCDC150, CCDC157, CCDC158, CCDC166, CCDC169, CCDC172, CCDC179, CCDC182, CCDC185, CCDC188, CCDC192, CCDC196, CCDC197, CCDC200, CCDC27, CCDC34, CCDC38, CCDC42, CCDC54, CCDC62, CCDC63, CCDC7, CCDC70, CCDC83, CCDC89, CCER1, CCIN, CCNA1, CCNB2, CCT6B, CCT8L2, CD200R1L, CDC25A, CDC25C, CDC45, CDCA2, CDCA5, CDCA8, CDKL4, CDKN3, CDRT15, CDRT15L2, CENPH, CENPU, CEP295NL, CETN1, CFAP100, CFAP107, CFAP141, CFAP210, CFAP299, CFAP300, CFAP43, CFAP53, CFAP57, CFAP58, CFAP92, CFAP96, CFAP97D1, CFAP99, CHCT1, CHODL, CIB4, CIMAP1A, CIMAP1C, CIMAP1D, CIMIP2A, CIMIP2C, CIMIP4, CIMIP6, CIMIP7, CKS2, CLDN34, CLDND2, CLEC12B, CLPB, CLSPN, CMTM1, CMTM2, CNBD1, CNBD2, CNTD1, COX6B2, COX7B2, COX8C, CPA5, CPXCR1, CRACD, CRISP1, CRISP2, CRYBA4, CRYGC, CSNK1A1L, CST8, CST9L, CSTL1, CT47B1, CT55, CT83, CTCFL, CXorf58, CXorf66, CYLC1, CYLC2, DAW1, DAZL, DBF4, DCAF12L1, DCAF4L1, DCAF4L2, DCDC2C, DCST1, DDIAS, DDX20, DDX25, DDX4, DDX43, DDX53, DEFB119, DEFB123, DEFB134, DEPDC1, DEUP1, DIAPH3, DKKL1, DLGAP5, DMBX1, DMC1, DMRT1, DMRTB1, DMRTC2, DNAAF1, DNAAF6, DNAAF8, DNAH8, DNAI7, DNAJB8, DNAJC5B, DNAJC5G, DNALI1, DPEP2NB, DPEP3, DPPA2, DPPA4, DPPA5, DRC10, DRC2, DRC5, DRC7, DRICH1, DTL, DUSP21, DYDC1, DYNLRB2, DYNLT2, DYRK3, EBLN1, EDDM3A, EFCAB10, EFCAB3, EFCAB5, EFCAB6, EFCAB9, EGR4, EID3, ELOA2, EME1, ENTHD1, EPHA6, EPHA8, EPPIN, EQTN, ERICH2, ERICH6, ESX1, ETV2, EXD1, EZHIP, FABP12, FAM133A, FAM170A, FAM170B, FAM181A, FAM186A, FAM186B, FAM187B, FAM194C, FAM209A, FAM209B, FAM217A, FAM221B, FAM228A, FAM229A, FAM229B, FAM24A, FAM47A, FAM47B, FAM47C, FAM81B, FAM9A, FAM9B, FAM9C, FANCD2OS, FANK1, FATE1, FBXL13, FBXO15, FBXO24, FBXO39, FBXO43, FBXO47, FBXW10, FEZF1, FHAD1, FIMP1, FKBP6, FLACC1, FMR1NB, FNDC11, FNDC8, FOXL3, FOXN4, FOXR1, FREY1, FRMPD1, FSCB, FSCN3, FSHR, FSIP1, FSIP2, FTHL17, FTMT, GAGE1, GAGE12H, GAGE12J, GAGE2A, GALNTL5, GAPDHS, GARIN1A, GARIN1B, GARIN2, GARIN3, GARIN4, GARIN5A, GARIN5B, GARIN6, GBX1, GDF9, GDPD4, GGN, GINS1, GJA8, GK2, GKAP1, GLIPR1L1, GLIPR1L2, GLT6D1, GML, GOLGA6A, GOLGA6B, GOLGA6C, GOLGA6L2, GOLGA8G, GOT1L1, GPR55, GPX5, GRID2, GRK4, GSC2, GSG1, GTSF1, GTSF1L, GUCA1A, H1-7, H1-8, H2AC1, H2AP, H2BC1, HBZ, HDGFL1, HEATR4, HEMGN, HENMT1, HERC5, HHIPL2, HIGD2B, HIPK4, HJURP, HMGB4, HMMR, HORMAD1, HORMAD2, HROB, HSD17B3, HSF2BP, HSF5, HSPA4L, HTR7, IGF2BP1, IGF2BP3, IHO1, IL13, IL13RA2, IL5, INCA1, INSL3, INSL6, IQCF1, IQCF2, IQCF3, IQCF5, IQCF6, IQCM, IQUB, IRGC, ITPRIPL1, IZUMO1, IZUMO2, IZUMO3, IZUMO4, KASH5, KCNU1, KCNV2, KCTD19, KDM4D, KIAA1210, KIF15, KIF18A, KIF24, KIF2B, KIF2C, KIF4B, KLF17, KLHL10, KLHL35, KNL1, KPNA2, KRABD1, KRT33A, KRT72, L1TD1, LCA5L, LDHAL6A, LDHAL6B, LDHC, LELP1, LEMD1, LIAT1, LIN28A, LIN28B, LIPJ, LOC112267897, LOC124904542, LOC730098, LOXHD1, LRGUK, LRIT1, LRRC18, LRRC27, LRRC52, LRRC63, LRRC71, LRRC72, LRRC73, LRRC74A, LRRC9, LRRIQ1, LRRIQ3, LRRIQ4, LRTM3, LRWD1, LUZP4, LY6K, LYLDT1, LYZL1, LYZL2, LYZL4, M1AP, MAEL, MAGEA1, MAGEA10, MAGEA11, MAGEA12, MAGEA3, MAGEA4, MAGEA6, MAGEA8, MAGEB1, MAGEB10, MAGEB16, MAGEB2, MAGEB3, MAGEB6, MAGEC1, MAGEC2, MAJIN, MAK, MARCHF10, MARCHF11, MBD3L1, MCMDC2, MEIG1, MEIOB, MEIOC, MEIOSIN, MEX3B, MFSD6L, MGAT4D, MISFA, MLF1, MMP20, MND1, MNS1, MORC1, MORN3, MOV10L1, MROH2B, MROH8, MS4A13, MS4A14, MS4A5, MS4A6E, MSH4, MTFR2, MYBL2, MYCBPAP, MYO1H, MYO3A, NAA11, NANOS2, NBPF4, NBPF6, NCAPH, NEK10, NEK2, NEUROG2, NKAPL, NKX2-8, NLRP11, NLRP4, NLRP7, NME8, NOXRED1, NPAP1, NR6A1, NT5C1B, NT5DC4, NUF2, NUP210L, NUPR2, NUTM1, OAZ3, OBP2B, ODAD2, ODAD4, ODF1, ODF2, ODF4, OIP5, OLAH, OOEP, OOSP2, OPN5, OR1C1, OR2C3, OR2H1, OR3A2, OR6F1, OR7E24, ORC6, OTOA, OTUD6A, OVOL3, OXCT2, P3R3URF, PABPC3, PAGE1, PAGE2, PAGE2B, PAGE3, PAGE5, PAOX, PAPOLB, PASD1, PBK, PCP2, PCSK4, PDCL2, PDHA2, PDZD9, PENK, PFN3, PFN4, PGK2, PHF7, PHOSPHO1, PIAS2, PIH1D2, PIWIL1, PIWIL2, PJVK, PKD2L2, PKDREJ, PKMYT1, PLAAT1, PLAC8L1, PLCZ1, PLK1, PLK4, PLSCR2, PNLDC1, PNMA5, POM121L12, POM121L2, POTEC, POTED, POTEH, POTEI, POU4F1, PPEF1, PPM1J, PPP1R36, PPP1R42, PPP3R2, PRAME, PRDM7, PRDM9, PRKACG, PRM1, PRM2, PRM3, PRND, PROCA1, PRPS1L1, PRR19, PRR23B, PRR30, PRSS21, PRSS37, PRSS38, PRSS54, PRSS55, PRSS58, PSMA8, PSORS1C1, PTTG1, PXT1, QRICH2, RAB41, RAD21L1, RAD51, RAD51AP2, RAD9B, RBM44, RBM46, RBMXL2, RBMXL3, REC114, REDIC1, REXO5, RFESD, RFPL4B, RGS22, RGSL1, RHOXF1, RHOXF2, RHOXF2B, RIBC1, RIBC2, RNF113B, RNF133, RNF148, RNF151, RNF17, RNF212B, RNF32, ROPN1, ROPN1B, ROPN1L, RPA4, RPGRIP1, RPL10L, RPL39L, RSPH10B2, RSPH6A, RTL9, SACK1F, SAG, SAGE1, SAMD15, SAXO1, SAXO4, SAXO5, SCAND3, SCP2D1, SDK2, SEPTIN12, SEPTIN14, SGO1, SGO2, SH2D7, SHCBP1L, SHOC1, SIGLECL1, SIRPD, SLC1A6, SLC22A14, SLC22A16, SLC25A2, SLC25A31, SLC26A8, SLC30A3, SLC36A3, SLC52A3, SLC6A16, SLC6A2, SLC9B1, SLC9C1, SLC9C2, SLCO6A1, SLFNL1, SMC1B, SMCP, SMIM21, SMIM23, SMIM47, SMKR1, SOFU1, SOHLH1, SOX30, SPA17, SPACA1, SPACA3, SPACA4, SPACA7, SPACA9, SPACDR, SPAG6, SPAM1, SPANXC, SPANXD, SPANXN1, SPANXN3, SPANXN5, SPATA12, SPATA16, SPATA17, SPATA19, SPATA22, SPATA24, SPATA3, SPATA31D1, SPATA31E1, SPATA31F1, SPATA31G1, SPATA31H1, SPATA32, SPATA33, SPATA4, SPATA45, SPATA46, SPATA9, SPATC1, SPATS1, SPDYA, SPDYE4, SPEM1, SPEM2, SPINK2, SPMAP2, SPMAP2L, SPMIP10, SPMIP11, SPMIP2, SPMIP3, SPMIP4, SPMIP5, SPMIP7, SPMIP9, SPO11, SPPL2C, SPZ1, SRSF12, SSMEM1, SSX1, SSX2, SSX2IP, SSX3, STAG3, STARD6, STK31, STKLD1, STPG3, STPG4, SUN3, SUN5, SYCE1, SYCE1L, SYCE2, SYCE3, SYCP1, SYCP2, SYCP3, SYNGR4, TACC3, TAF7L, TBATA, TBC1D21, TBC1D26, TBL2, TCL1B, TCP10L, TCP11, TDRD1, TDRD10, TDRD12, TDRD15, TDRD5, TDRD6, TEKT3, TEKT4, TEKT5, TEKTL1, TENT5D, TERB1, TERB2, TESMIN, TEX101, TEX11, TEX12, TEX14, TEX15, TEX19, TEX26, TEX29, TEX30, TEX35, TEX36, TEX38, TEX44, TEX46, TEX47, TEX48, TEX50, TEX51, TEX53, TEX55, TFDP3, TGIF2LX, TGIF2LY, TGM7, TIMD4, TKTL1, TKTL2, TLCD3B, TMCO2, TMCO5A, TMEM191C, TMEM202, TMEM210, TMEM217, TMEM225, TMEM225B, TMEM232, TMEM270, TMEM31, TMEM89, TMEM95, TMPRSS12, TNP1, TNP2, TOMM20L, TOP2A, TOPAZ1, TP53TG3D, TPD52L3, TPPP2, TPTE2, TPX2, TRIM17, TRIM36, TRIM42, TRIM60, TRIM71, TRIML1, TRIML2, TRIP13, TROAP, TRPC5OS, TSACC, TSBP1, TSGA10, TSGA13, TSKS, TSPAN16, TSPY1, TSPY2, TSPYL6, TSSK1B, TSSK6, TTC16, TTC21A, TTC23L, TTC29, TTK, TTLL10, TTLL13, TTLL2, TTLL6, TTLL8, TTLL9, TUBA3C, TUBA3D, TUBA3E, TUBB8B, TULP2, TXNDC2, TXNDC8, UBE2S, UBE2U, UBL4B, UBQLN3, UBQLNL, USP29, USP50, UTF1, VCX, VCX2, VCX3A, VCX3B, VRTN, WBP2NL, WDR62, WDR64, WDR87, WDR88, WDR93, WFDC3, WFDC6, XAGE5, XKR3, XKR9, YBX2, YPEL1, ZBTB32, ZC2HC1C, ZC3H11D, ZCCHC13, ZCWPW1, ZDHHC19, ZFAND4, ZFP42, ZIC5, ZMYND10, ZMYND12, ZMYND15, ZNF165, ZNF479, ZNF541, ZNF560, ZNF683, ZNF730, ZNRF4, ZPBP, ZPBP2, ZSCAN5B, ZSWIM2

Column: CAM4-8-3511-s002.xlsx-Suppl_Table_5-Unnamed_1
Caption: follow‐up information of 134 TGCT samples were obtained from a previous TCGA study18 (Table **S1**)  Click here for additional data file
Genes (963): AANAT, ABCC12, ABHD1, ACP4, ACR, ACRBP, ACRV1, ACSBG2, ACTL7A, ACTL7B, ACTL8, ACTL9, ACTRT1, ACTRT2, ADAD1, ADAD2, ADAM18, ADAM2, ADAM20, ADAM29, ADAM30, ADAM32, ADAM7, ADCY10, ADGB, ADIG, AGBL5, AHRR, AK8, AKAP14, AKAP3, AKAP4, AKR1E2, ALLC, ANKRD45, ANKRD55, ANKRD62, ANKRD7, AQP5, ARHGAP28, ARL13A, ARMC12, ARMC3, ARRDC5, ASB17, ASB9, ASF1B, ASZ1, ATP1A4, ATP8B3, ATXN3L, AUNIP, AURKA, AURKC, AXDND1, BANF2, BARHL2, BCL2L14, BEAN1, BEND2, BEND4, BOLL, BPIFA3, BRDT, BRIP1, BRME1, BTBD18, BTG4, BUB1, BUB1B, C10orf120, C10orf53, C10orf62, C10orf67, C11orf42, C11orf65, C11orf91, C12orf42, C12orf60, C16orf78, C16orf82, C16orf86, C16orf90, C16orf95, C16orf96, C18orf63, C19orf67, C1orf141, C1orf146, C1orf167, C1orf185, C1orf56, C1orf94, C20orf141, C20orf173, C22orf23, C22orf42, C2orf78, C3orf22, C4orf17, C4orf51, C5orf47, C5orf52, C5orf58, C6orf52, C8orf74, C9orf153, C9orf43, C9orf57, CABLES2, CABS1, CABYR, CAGE1, CAPN11, CAPZA3, CATSPER1, CATSPER3, CATSPER4, CATSPERE, CATSPERG, CATSPERT, CBLL2, CBLN1, CBX2, CBY2, CBY3, CCDC110, CCDC116, CCDC136, CCDC15, CCDC150, CCDC157, CCDC158, CCDC166, CCDC169, CCDC172, CCDC185, CCDC196, CCDC197, CCDC200, CCDC27, CCDC34, CCDC38, CCDC42, CCDC54, CCDC62, CCDC63, CCDC7, CCDC70, CCDC83, CCDC89, CCER1, CCIN, CCNA1, CCNB2, CCT6B, CCT8L2, CD200R1L, CDC25A, CDC25C, CDC45, CDCA2, CDCA5, CDCA8, CDKL4, CDKN3, CDRT15, CDRT15L2, CENPH, CENPU, CETN1, CFAP100, CFAP107, CFAP141, CFAP210, CFAP299, CFAP300, CFAP43, CFAP53, CFAP57, CFAP58, CFAP92, CFAP96, CFAP97D1, CHCT1, CHODL, CIB4, CIMAP1A, CIMAP1C, CIMAP1D, CIMIP2A, CIMIP2C, CIMIP4, CIMIP6, CKS2, CLDND2, CLEC12B, CLPB, CLSPN, CMTM1, CMTM2, CNBD1, CNBD2, CNTD1, COX6B2, COX7B2, COX8C, CPA5, CPXCR1, CRACD, CRISP1, CRISP2, CRYBA4, CRYGC, CSNK1A1L, CST8, CST9L, CSTL1, CT47B1, CT55, CT83, CTCFL, CXorf58, CXorf66, CYLC1, CYLC2, DAW1, DAZL, DBF4, DCAF12L1, DCAF4L1, DCAF4L2, DCDC2C, DCST1, DDIAS, DDX20, DDX25, DDX4, DDX43, DDX53, DEFB119, DEFB123, DEFB134, DEPDC1, DEUP1, DIAPH3, DKKL1, DLGAP5, DMBX1, DMC1, DMRT1, DMRTB1, DMRTC2, DNAAF1, DNAAF6, DNAAF8, DNAH8, DNAI7, DNAJB8, DNAJC5B, DNAJC5G, DNALI1, DPEP2NB, DPEP3, DPPA2, DPPA4, DPPA5, DRC10, DRC2, DRC5, DRC7, DRICH1, DTL, DTX2, DUSP21, DYDC1, DYNLRB2, DYNLT2, DYRK3, EBLN1, EDDM3A, EFCAB10, EFCAB3, EFCAB5, EFCAB6, EFCAB9, EGR4, EID3, ELOA2, EME1, ENTHD1, EPHA6, EPHA8, EPPIN, EQTN, ERICH6, ESX1, ETV2, EXD1, EZHIP, FABP12, FAM133A, FAM170A, FAM170B, FAM181A, FAM186A, FAM186B, FAM187B, FAM194C, FAM209A, FAM209B, FAM217A, FAM221B, FAM228A, FAM229B, FAM24A, FAM47A, FAM47B, FAM47C, FAM81B, FAM9A, FAM9B, FAM9C, FANCD2OS, FANK1, FATE1, FBXL13, FBXO15, FBXO24, FBXO39, FBXO43, FBXO47, FBXW10, FEZF1, FHAD1, FIMP1, FKBP6, FLACC1, FMR1NB, FNDC11, FNDC8, FOXN4, FOXR1, FREY1, FRMPD1, FSCB, FSCN3, FSHR, FSIP1, FSIP2, FTHL17, FTMT, GAGE1, GAGE12H, GAGE12J, GAGE2A, GALNTL5, GAPDHS, GARIN1A, GARIN1B, GARIN2, GARIN3, GARIN4, GARIN5A, GARIN5B, GARIN6, GBX1, GDF9, GDPD4, GGN, GINS1, GJA8, GK2, GKAP1, GLIPR1L1, GLIPR1L2, GLT6D1, GML, GOLGA6A, GOLGA6B, GOLGA6C, GOLGA6L2, GOLGA8G, GOT1L1, GPR55, GPX5, GRID2, GRK4, GSC2, GSG1, GTSF1, GTSF1L, GUCA1A, H1-7, H1-8, H2AC1, H2AP, H2BC1, HBZ, HDGFL1, HEATR4, HEMGN, HENMT1, HERC5, HHIPL2, HIGD2B, HIPK4, HJURP, HMGB4, HMMR, HORMAD1, HORMAD2, HROB, HSD17B3, HSF2BP, HSF5, HSPA4L, HTR7, IGF2BP1, IGF2BP3, IHO1, IL13, IL13RA2, IL5, INCA1, INSL3, INSL6, IQCF1, IQCF2, IQCF3, IQCF5, IQCF6, IQUB, IRGC, ITPRIPL1, IZUMO1, IZUMO2, IZUMO3, IZUMO4, KASH5, KCNU1, KCNV2, KCTD19, KDM4D, KIAA1210, KIF15, KIF18A, KIF24, KIF2B, KIF2C, KIF4B, KLF17, KLHL10, KLHL35, KNL1, KPNA2, KRABD1, KRT33A, KRT72, L1TD1, LCA5L, LDHAL6A, LDHAL6B, LDHC, LELP1, LEMD1, LIAT1, LIN28A, LIN28B, LIPJ, LOXHD1, LRGUK, LRIT1, LRRC18, LRRC27, LRRC52, LRRC63, LRRC71, LRRC72, LRRC73, LRRC74A, LRRC9, LRRIQ1, LRRIQ3, LRRIQ4, LRTM3, LRWD1, LUZP4, LY6K, LYLDT1, LYZL1, LYZL2, LYZL4, M1AP, MAEL, MAGEA1, MAGEA10, MAGEA11, MAGEA12, MAGEA3, MAGEA4, MAGEA6, MAGEA8, MAGEB1, MAGEB10, MAGEB16, MAGEB2, MAGEB3, MAGEB6, MAGEC1, MAGEC2, MAJIN, MAK, MBD3L1, MCMDC2, MEIG1, MEIOB, MEIOC, MEX3B, MFSD6L, MLF1, MMP20, MND1, MNS1, MORC1, MORN3, MOV10L1, MROH2B, MROH8, MS4A13, MS4A14, MS4A5, MS4A6E, MSH4, MTFR2, MYBL2, MYCBPAP, MYO1H, MYO3A, NAA11, NANOS2, NBPF4, NBPF6, NCAPH, NEK10, NEK2, NEUROG2, NKAPL, NKX2-8, NLRP11, NLRP4, NLRP7, NME8, NOXRED1, NPAP1, NR6A1, NT5C1B, NT5DC4, NUF2, NUP210L, NUTM1, OAZ3, OBP2B, ODAD2, ODF1, ODF2, ODF4, OIP5, OLAH, OOEP, OOSP2, OPN5, OR1C1, OR2C3, OR2H1, OR3A2, OR6F1, OR7E24, ORC6, OTOA, OTUD6A, OVOL3, OXCT2, PABPC3, PAGE1, PAGE2, PAGE2B, PAGE3, PAGE5, PAOX, PAPOLB, PASD1, PBK, PCP2, PCSK4, PDCL2, PDHA2, PDZD9, PENK, PFN3, PFN4, PGK2, PHF7, PHOSPHO1, PIAS2, PIH1D2, PIWIL1, PIWIL2, PJVK, PKD2L2, PKDREJ, PKMYT1, PLAAT1, PLAC8L1, PLCZ1, PLK1, PLK4, PLSCR2, PNLDC1, PNMA5, POM121L12, POM121L2, POTEC, POTED, POTEH, POTEI, POU4F1, PPEF1, PPM1J, PPP1R36, PPP1R42, PPP3R2, PRAME, PRDM7, PRDM9, PRKACG, PRM1, PRM2, PRM3, PRND, PROCA1, PRPS1L1, PRR19, PRR23B, PRR30, PRSS21, PRSS37, PRSS38, PRSS54, PRSS55, PRSS58, PSMA8, PSORS1C1, PTTG1, PXT1, QRICH2, RAB41, RAD21L1, RAD51, RAD51AP2, RAD9B, RBM44, RBM46, RBMXL2, RBMXL3, REC114, REDIC1, RFESD, RFPL4B, RGS22, RGSL1, RHOXF1, RHOXF2, RHOXF2B, RIBC1, RIBC2, RNF113B, RNF133, RNF148, RNF151, RNF17, RNF212B, RNF32, ROPN1, ROPN1B, ROPN1L, RPA4, RPGRIP1, RPL10L, RPL39L, RSPH10B2, RSPH6A, RTL9, SACK1F, SAG, SAGE1, SAMD15, SAXO1, SAXO4, SAXO5, SCAND3, SCP2D1, SDK2, SEPTIN4, SGO1, SGO2, SH2D7, SHCBP1L, SHOC1, SIGLECL1, SIRPD, SLC1A6, SLC22A14, SLC22A16, SLC25A2, SLC25A31, SLC26A8, SLC30A3, SLC36A3, SLC52A3, SLC6A16, SLC6A2, SLC9B1, SLC9C1, SLC9C2, SLCO6A1, SLFNL1, SMC1B, SMCP, SMIM21, SMIM23, SMIM47, SOFU1, SOHLH1, SOX30, SPA17, SPACA1, SPACA3, SPACA4, SPACA7, SPACA9, SPACDR, SPAG6, SPAM1, SPANXC, SPANXD, SPANXN1, SPANXN3, SPANXN5, SPATA12, SPATA16, SPATA17, SPATA19, SPATA22, SPATA24, SPATA3, SPATA31D1, SPATA31E1, SPATA31F1, SPATA31G1, SPATA31H1, SPATA32, SPATA33, SPATA4, SPATA45, SPATA46, SPATA9, SPATC1, SPATS1, SPDYA, SPDYE4, SPEM1, SPEM2, SPINK2, SPMAP2, SPMAP2L, SPMIP10, SPMIP2, SPMIP3, SPMIP4, SPMIP5, SPMIP7, SPMIP9, SPO11, SPPL2C, SPZ1, SRSF12, SSMEM1, SSX1, SSX2, SSX2IP, SSX3, STAG3, STARD6, STK31, STKLD1, STPG3, STPG4, SUN3, SUN5, SYCE1, SYCE1L, SYCE2, SYCE3, SYCP1, SYCP2, SYCP3, SYNGR4, TACC3, TAF7L, TBATA, TBC1D21, TBC1D26, TBL2, TCL1B, TCP10L, TCP11, TDRD1, TDRD10, TDRD12, TDRD5, TDRD6, TEKT3, TEKT4, TEKT5, TEKTL1, TENT5D, TERB1, TERB2, TESMIN, TEX101, TEX11, TEX12, TEX14, TEX15, TEX19, TEX26, TEX29, TEX30, TEX35, TEX36, TEX38, TEX44, TEX47, TEX55, TFDP3, TGIF2LX, TGIF2LY, TGM7, TIMD4, TKTL1, TKTL2, TLCD3B, TMCO2, TMCO5A, TMEM191C, TMEM202, TMEM210, TMEM217, TMEM225, TMEM225B, TMEM232, TMEM270, TMEM31, TMEM89, TMEM95, TMPRSS12, TNP1, TNP2, TOMM20L, TOP2A, TOPAZ1, TPD52L3, TPPP2, TPTE2, TPX2, TRIM17, TRIM36, TRIM42, TRIM60, TRIM71, TRIML1, TRIML2, TRIP13, TROAP, TRPC5OS, TSACC, TSBP1, TSGA10, TSGA13, TSKS, TSPAN16, TSPY1, TSPY2, TSPYL6, TSSK1B, TSSK6, TTC16, TTC21A, TTC23L, TTC29, TTK, TTLL10, TTLL13, TTLL2, TTLL6, TTLL8, TTLL9, TUBA3C, TUBA3D, TUBA3E, TULP2, TXNDC2, TXNDC8, UBE2S, UBE2U, UBL4B, UBQLN3, UBQLNL, USP29, USP50, UTF1, VCX, VCX2, VCX3A, VCX3B, VRTN, WBP2NL, WDR62, WDR64, WDR87, WDR88, WDR93, WFDC3, WFDC6, XAGE5, XKR3, XKR9, YBX2, YPEL1, ZBTB32, ZC2HC1C, ZC3H11D, ZCCHC13, ZCWPW1, ZDHHC19, ZFAND4, ZFP42, ZIC5, ZMYND10, ZMYND12, ZMYND15, ZNF165, ZNF479, ZNF541, ZNF560, ZNF683, ZNF730, ZNRF4, ZPBP, ZPBP2, ZSCAN5B, ZSWIM2

Column: CAM4-8-3511-s002.xlsx-Suppl_Table_8-Table_S8_Correlation_of_TSGs_with_stemness_scores_in_TGCT_samples; CAM4-8-3511-s002.xlsx-Suppl_Table_8-Unnamed_1
Caption: follow‐up information of 134 TGCT samples were obtained from a previous TCGA study18 (Table **S1**)  Click here for additional data file
Genes (22): BEAN1, CDC25A, DLGAP5, DPPA2, DPPA4, DPPA5, EME1, FAM9C, HJURP, IGF2BP1, IGF2BP3, L1TD1, LIN28A, LIN28B, MYBL2, NLRP7, TRIM60, TRIM71, TRIML2, UTF1, VRTN, ZFP42

Column: CAM4-8-3511-s002.xlsx-Suppl_Table_9-Unnamed_1; CAM4-8-3511-s002.xlsx-Suppl_Table_10-Unnamed_1
Caption: follow‐up information of 134 TGCT samples were obtained from a previous TCGA study18 (Table **S1**)  Click here for additional data file
Genes (979): AANAT, ABCC12, ABHD1, ACP4, ACR, ACRBP, ACRV1, ACSBG2, ACTL7A, ACTL7B, ACTL8, ACTL9, ACTRT1, ACTRT2, ACTRT3, ADAD1, ADAD2, ADAM18, ADAM2, ADAM20, ADAM29, ADAM30, ADAM32, ADAM7, ADCY10, ADGB, ADIG, AGBL5, AHRR, AK8, AKAP14, AKAP3, AKAP4, AKR1E2, ALLC, ANHX, ANKRD45, ANKRD55, ANKRD62, ANKRD7, AQP5, ARHGAP28, ARL13A, ARMC12, ARMC3, ARRDC5, ASB17, ASB9, ASF1B, ASZ1, ATP1A4, ATP8B3, ATXN3L, AUNIP, AURKA, AURKC, AXDND1, BANF2, BARHL2, BCL2L14, BEAN1, BEND2, BEND4, BOD1L2, BOLL, BPIFA3, BRDT, BRIP1, BRME1, BTBD18, BTG4, BUB1, BUB1B, C10orf120, C10orf53, C10orf62, C10orf67, C11orf42, C11orf65, C11orf91, C12orf42, C12orf60, C16orf78, C16orf82, C16orf86, C16orf90, C16orf95, C16orf96, C18orf63, C19orf67, C1orf141, C1orf146, C1orf167, C1orf185, C1orf56, C1orf94, C20orf141, C20orf173, C22orf23, C22orf42, C2orf78, C3orf22, C4orf17, C4orf51, C5orf47, C5orf52, C5orf58, C6orf52, C8orf74, C9orf153, C9orf43, C9orf57, CABLES2, CABS1, CABYR, CAGE1, CAPN11, CAPZA3, CATSPER1, CATSPER3, CATSPER4, CATSPERE, CATSPERG, CATSPERT, CBLL2, CBLN1, CBX2, CBY2, CBY3, CCDC110, CCDC116, CCDC136, CCDC15, CCDC150, CCDC157, CCDC158, CCDC166, CCDC169, CCDC172, CCDC179, CCDC185, CCDC196, CCDC197, CCDC200, CCDC27, CCDC34, CCDC38, CCDC42, CCDC54, CCDC62, CCDC63, CCDC7, CCDC70, CCDC83, CCDC89, CCER1, CCIN, CCNA1, CCNB2, CCT6B, CCT8L2, CD200R1L, CDC25A, CDC25C, CDC45, CDCA2, CDCA5, CDCA8, CDKL4, CDKN3, CDRT15, CDRT15L2, CENPH, CENPU, CETN1, CFAP100, CFAP107, CFAP141, CFAP210, CFAP299, CFAP300, CFAP43, CFAP53, CFAP57, CFAP58, CFAP92, CFAP96, CFAP97D1, CHCT1, CHODL, CIB4, CIMAP1A, CIMAP1C, CIMAP1D, CIMIP2A, CIMIP2C, CIMIP4, CIMIP6, CIMIP7, CKS2, CLDND2, CLEC12B, CLPB, CLSPN, CMTM1, CMTM2, CNBD1, CNBD2, CNTD1, COX6B2, COX7B2, COX8C, CPA5, CPXCR1, CRACD, CRISP1, CRISP2, CRYBA4, CRYGC, CSNK1A1L, CST8, CST9L, CSTL1, CT47B1, CT55, CT83, CTCFL, CXorf58, CXorf66, CYLC1, CYLC2, DAW1, DAZL, DBF4, DCAF12L1, DCAF4L1, DCAF4L2, DCDC2C, DCST1, DDIAS, DDX20, DDX25, DDX4, DDX43, DDX53, DEFB119, DEFB123, DEFB134, DEPDC1, DEUP1, DIAPH3, DKKL1, DLGAP2, DLGAP5, DMBX1, DMC1, DMRT1, DMRTB1, DMRTC2, DNAAF1, DNAAF6, DNAAF8, DNAH8, DNAI7, DNAJB8, DNAJC5B, DNAJC5G, DNALI1, DPEP2NB, DPEP3, DPPA2, DPPA4, DPPA5, DRC10, DRC2, DRC5, DRC7, DRICH1, DTL, DUSP21, DYDC1, DYNLRB2, DYNLT2, DYRK3, EBLN1, EDDM3A, EFCAB10, EFCAB3, EFCAB5, EFCAB6, EFCAB9, EGR4, EID3, ELOA2, EME1, ENTHD1, EPHA6, EPHA8, EPPIN, EQTN, ERICH2, ERICH6, ESX1, ETV2, EXD1, EZHIP, FABP12, FAM133A, FAM170A, FAM170B, FAM181A, FAM186A, FAM186B, FAM187B, FAM194C, FAM209A, FAM209B, FAM217A, FAM221B, FAM228A, FAM229A, FAM229B, FAM24A, FAM47A, FAM47B, FAM47C, FAM81B, FAM9A, FAM9B, FAM9C, FANCD2OS, FANK1, FATE1, FBXL13, FBXO15, FBXO24, FBXO39, FBXO43, FBXO47, FBXW10, FEZF1, FHAD1, FIMP1, FKBP6, FLACC1, FMR1NB, FNDC11, FNDC8, FOXN4, FOXR1, FREY1, FRMPD1, FSCB, FSCN3, FSHR, FSIP1, FSIP2, FTHL17, FTMT, GAGE1, GAGE12H, GAGE12J, GAGE2A, GALNTL5, GAPDHS, GARIN1A, GARIN1B, GARIN2, GARIN3, GARIN4, GARIN5A, GARIN5B, GARIN6, GBX1, GDF9, GDPD4, GGN, GINS1, GJA8, GK2, GKAP1, GLIPR1L1, GLIPR1L2, GLT6D1, GML, GOLGA6A, GOLGA6B, GOLGA6C, GOLGA6L2, GOLGA8G, GOT1L1, GPR55, GPX5, GRID2, GRK4, GSC2, GSG1, GTSF1, GTSF1L, GUCA1A, H1-7, H1-8, H2AC1, H2AP, H2BC1, HBZ, HDGFL1, HEATR4, HEMGN, HENMT1, HERC5, HHIPL2, HIGD2B, HIPK4, HJURP, HMGB4, HMMR, HORMAD1, HORMAD2, HROB, HSD17B3, HSF2BP, HSF5, HSPA4L, HTR7, IGF2BP1, IGF2BP3, IHO1, IL13, IL13RA2, IL5, INCA1, INSL3, INSL6, IQCF1, IQCF2, IQCF3, IQCF5, IQCF6, IQUB, IRGC, ITPRIPL1, IZUMO1, IZUMO2, IZUMO3, IZUMO4, KASH5, KCNU1, KCNV2, KCTD19, KDM4D, KIAA1210, KIF15, KIF18A, KIF24, KIF2B, KIF2C, KIF4B, KLF17, KLHL10, KLHL35, KNL1, KPNA2, KRABD1, KRT33A, KRT72, L1TD1, LCA5L, LDHAL6A, LDHAL6B, LDHC, LELP1, LEMD1, LIAT1, LIN28A, LIN28B, LIPJ, LOXHD1, LRGUK, LRIT1, LRRC18, LRRC27, LRRC52, LRRC63, LRRC71, LRRC72, LRRC73, LRRC74A, LRRC9, LRRIQ1, LRRIQ3, LRRIQ4, LRTM3, LRWD1, LUZP4, LY6K, LYLDT1, LYZL1, LYZL2, LYZL4, M1AP, MAEL, MAGEA1, MAGEA10, MAGEA11, MAGEA12, MAGEA3, MAGEA4, MAGEA6, MAGEA8, MAGEB1, MAGEB10, MAGEB16, MAGEB2, MAGEB3, MAGEB6, MAGEC1, MAGEC2, MAJIN, MAK, MBD3L1, MCMDC2, MEIG1, MEIOB, MEIOC, MEX3B, MFSD6L, MISFA, MLF1, MMP20, MND1, MNS1, MORC1, MORN3, MOV10L1, MROH2B, MROH8, MS4A13, MS4A14, MS4A5, MS4A6E, MSH4, MTFR2, MYBL2, MYCBPAP, MYO1H, MYO3A, NAA11, NANOS2, NBPF4, NBPF6, NCAPH, NEK10, NEK2, NEUROG2, NKAPL, NKX2-8, NLRP11, NLRP4, NLRP7, NME8, NOXRED1, NPAP1, NR6A1, NT5C1B, NT5DC4, NUF2, NUP210L, NUPR2, NUTM1, OAZ3, OBP2B, ODAD2, ODAD4, ODF1, ODF2, ODF4, OIP5, OLAH, OOEP, OOSP2, OPN5, OR1C1, OR2C3, OR2H1, OR3A2, OR6F1, OR7E24, ORC6, OTOA, OTUD6A, OVOL3, OXCT2, PABPC3, PAGE1, PAGE2, PAGE2B, PAGE3, PAGE5, PAOX, PAPOLB, PASD1, PBK, PCP2, PCSK4, PDCL2, PDHA2, PDZD9, PENK, PFN3, PFN4, PGK2, PHF7, PHOSPHO1, PIAS2, PIH1D2, PIWIL1, PIWIL2, PJVK, PKD2L2, PKDREJ, PKMYT1, PLAAT1, PLAC8L1, PLCZ1, PLK1, PLK4, PLSCR2, PNLDC1, PNMA5, POM121L12, POM121L2, POTEC, POTED, POTEH, POTEI, POU4F1, PPEF1, PPM1J, PPP1R36, PPP1R42, PPP3R2, PRAME, PRDM7, PRDM9, PRKACG, PRM1, PRM2, PRM3, PRND, PROCA1, PRPS1L1, PRR19, PRR23B, PRR30, PRSS21, PRSS37, PRSS38, PRSS54, PRSS55, PRSS58, PSMA8, PSORS1C1, PTTG1, PXT1, QRICH2, RAB41, RAD21L1, RAD51, RAD51AP2, RAD9B, RBM44, RBM46, RBMXL2, RBMXL3, REC114, REDIC1, RFESD, RFPL4B, RGS22, RGSL1, RHOXF1, RHOXF2, RHOXF2B, RIBC1, RIBC2, RNF113B, RNF133, RNF148, RNF151, RNF17, RNF212B, RNF32, ROPN1, ROPN1B, ROPN1L, RPA4, RPGRIP1, RPL10L, RPL39L, RSPH10B2, RSPH6A, RTL9, SACK1F, SAG, SAGE1, SAMD15, SAXO1, SAXO4, SAXO5, SCAND3, SCP2D1, SDK2, SEPTIN4, SGO1, SGO2, SH2D7, SHCBP1L, SHOC1, SIGLECL1, SIRPD, SLC1A6, SLC22A14, SLC22A16, SLC25A2, SLC25A31, SLC26A8, SLC30A3, SLC36A3, SLC52A3, SLC6A16, SLC6A2, SLC9B1, SLC9C1, SLC9C2, SLCO6A1, SLFNL1, SMC1B, SMCP, SMIM21, SMIM23, SMIM47, SMKR1, SOFU1, SOHLH1, SOX30, SPA17, SPACA1, SPACA3, SPACA4, SPACA7, SPACA9, SPACDR, SPAG6, SPAM1, SPANXC, SPANXD, SPANXN1, SPANXN3, SPANXN5, SPATA12, SPATA16, SPATA17, SPATA19, SPATA22, SPATA24, SPATA3, SPATA31D1, SPATA31E1, SPATA31F1, SPATA31G1, SPATA31H1, SPATA32, SPATA33, SPATA4, SPATA45, SPATA46, SPATA9, SPATC1, SPATS1, SPDYA, SPDYE4, SPEM1, SPEM2, SPINK2, SPMAP2, SPMAP2L, SPMIP10, SPMIP11, SPMIP2, SPMIP3, SPMIP4, SPMIP5, SPMIP7, SPMIP9, SPO11, SPPL2C, SPZ1, SRSF12, SSMEM1, SSX1, SSX2, SSX2IP, SSX3, STAG3, STARD6, STK31, STKLD1, STPG3, STPG4, SUN3, SUN5, SYCE1, SYCE1L, SYCE2, SYCE3, SYCP1, SYCP2, SYCP3, SYNGR4, TACC3, TAF7L, TBATA, TBC1D21, TBC1D26, TBL2, TCL1B, TCP10L, TCP11, TDRD1, TDRD10, TDRD12, TDRD15, TDRD5, TDRD6, TEKT3, TEKT4, TEKT5, TEKTL1, TENT5D, TERB1, TERB2, TESMIN, TEX101, TEX11, TEX12, TEX14, TEX15, TEX19, TEX26, TEX29, TEX30, TEX35, TEX36, TEX38, TEX44, TEX46, TEX47, TEX55, TFDP3, TGIF2LX, TGIF2LY, TGM7, TIMD4, TKTL1, TKTL2, TLCD3B, TMCO2, TMCO5A, TMEM191C, TMEM202, TMEM210, TMEM217, TMEM225, TMEM225B, TMEM232, TMEM247, TMEM270, TMEM31, TMEM89, TMEM95, TMPRSS12, TNP1, TNP2, TOMM20L, TOP2A, TOPAZ1, TP53TG3D, TPD52L3, TPPP2, TPTE2, TPX2, TRIM17, TRIM36, TRIM42, TRIM60, TRIM71, TRIML1, TRIML2, TRIP13, TROAP, TRPC5OS, TSACC, TSBP1, TSGA10, TSGA13, TSKS, TSPAN16, TSPY1, TSPY2, TSPYL6, TSSK1B, TSSK6, TTC16, TTC21A, TTC23L, TTC29, TTK, TTLL10, TTLL13, TTLL2, TTLL6, TTLL8, TTLL9, TUBA3C, TUBA3D, TUBA3E, TULP2, TXNDC2, TXNDC8, UBE2S, UBE2U, UBL4B, UBQLN3, UBQLNL, USP29, USP50, UTF1, VCX, VCX2, VCX3A, VCX3B, VRTN, WBP2NL, WDR62, WDR64, WDR87, WDR88, WDR93, WFDC3, WFDC6, XAGE5, XKR3, XKR9, YBX2, YPEL1, ZBTB32, ZC2HC1C, ZC3H11D, ZCCHC13, ZCWPW1, ZDHHC19, ZFAND4, ZFP42, ZIC5, ZMYND10, ZMYND12, ZMYND15, ZNF165, ZNF479, ZNF541, ZNF560, ZNF683, ZNF730, ZNRF4, ZPBP, ZPBP2, ZSCAN5B, ZSWIM2
